Paper: PMC7911694
Source: Rummagene, which extracts columns of genes from supplementary tables. Genes are given as human symbols even where the study used another organism, and not in the table's order.

Column: animals-11-00333.nxml--Codon_Sequence
Caption: Genetic variation that generates amino acid substitutions was observed in 13 codons (**Table 1**)  Allele frequencies of PRNP polymorphisms (given as a fraction of unit) in the studied populations/breeds (highlighted in grey: variants). The number of animals is reported in bracketsCP(20)GGGGTGACCCCCGGCACGATGATAAATAGTCGTCATCCACAACGACAGAAGTCC
Genes (14): AGT, ATM, CAT, CGA, CP, DOCK11, FBN2, GGCT, GGT1, MPG, SERPINA1, SFXN1, TSHZ1, UGT8
